Paper: PMC11675206
Source: Rummagene, which extracts columns of genes from supplementary tables. Genes are given as human symbols even where the study used another organism, and not in the table's order.

Column: genes-15-01497.nxml-Table_2-Feature
Genes (22): BCAR3, BCL2L10, BIRC3, BMAL2, CDX2, DKK1, FGF12, FLNC, LAMA3, LAMC2, LINGO2, MELTF, OPN3, PITX3, PLEK2, RHOV, SACK1A, TNS4, TRPA1, UNC5D, VAX1, VEGFC
